Paper: PMC5351413
Source: Rummagene, which extracts columns of genes from supplementary tables. Genes are given as human symbols even where the study used another organism, and not in the table's order.

Column: PSP4-6-168-s001.xlsx-TumorDrug_Target_LA-Unnamed_1
Caption: Supporting Information  Click here for additional data file
Genes (81): ABCA3 ABCB8 ABCC10 ABCC11 ABCC5 ABL2 AKT1 ATIC ATP7B BLMH CDK2 CRABP2 CTLA4 CYP21A2 CYP51A1 DCK DDR1 DNMT1 ERBB2 ESR1 FCGR1A FCGR3A FGFR3 FGFR4 FRK GART GPRC5A GSR HCK HDAC1 HDAC2 HDAC8 HPRT1 IKBKB IMPDH1 LIG1 LIG3 LIMK1 MTHFR NDUFS2 NDUFS3 NEK11 PDCD1 PGF POLA2 POLB POLE POLE2 PPAT PRKCD PRLR PSMB2 PSMB5 PSMD1 PSMD2 PTK6 RARG RET RRM1 RRM2 SLC19A1 SLC22A5 SLC22A8 SLC29A2 SLC46A1 SLC7A5 SOD1 SSTR2 SSTR5 TAP1 TOP1 TOP1MT TOP2A TOP2B TPMT TUBA4A TUBB TUBB3 TUBG1 TYMS VEGFA

Column: PSP4-6-168-s001.xlsx-FDA_Drug_Target_LA-Unnamed_1
Caption: Supporting Information  Click here for additional data file
Genes (350): AARS2 ABAT ABCA3 ABCB8 ABCC10 ABCC11 ABCC5 ABCC8 ABCG1 ABL2 ACHE ACSS1 ACVR1B ADAMTS4 ADCY1 ADORA2A ADSS2 AIFM1 AK2 AKT1 ASL ASNS ATF6 ATIC ATP1A1 ATP2C1 ATP7B B4GALT2 B4GALT3 B4GALT4 BGLAP BLMH BTK CA12 CA14 CA7 CA9 CACNA1D CACNA1F CACNA1H CACNA1S CACNA2D2 CACNB3 CACNG1 CAD CALR CARS2 CASP3 CBS CCR5 CD1A CD80 CDK2 CHAT CHDH CHRM1 CHRNA1 CHRNA3 CHRNA6 CHRNE CHRNG CKMT1A CLCN2 COL1A1 COL1A2 COL3A1 COX6C CPT1A CRABP2 CSF3R CTLA4 CTSD CXCR4 CYB5R1 CYP11B2 CYP21A2 CYP27B1 CYP2R1 CYP51A1 DARS2 DCK DDAH1 DDR1 DGKD DNMT1 DPEP1 EGLN2 EGLN3 EPRS1 ERBB2 ESR1 ESRRG F12 F2R FAAH FABP6 FARSA FBP1 FCER1G FCGR1A FCGR3A FDPS FDXR FGFR3 FGFR4 FKBP1A FN1 FPR1 FRK GAA GABRD GAMT GANAB GART GBA1 GCAT GET3 GFER GGPS1 GLO1 GLRX2 GLS2 GLYATL1 GMPS GNMT GOT1 GOT2 GPR18 GPRC5A GRB2 GRIN3B GRK2 GSR GSTO2 GUCY1A2 GUCY2C HAPLN1 HCK HDAC1 HDAC2 HDAC8 HLA-DQA2 HLA-DQB1 HLCS HMMR HPN HPRT1 HPSE HSD17B6 HSP90AA1 HSPA5 HTR1A HTR6 IARS2 IDE IGF1R IKBKB IL1RN IL4I1 IMPDH1 ITGAL ITGB2 ITPR3 KCNJ10 KCNJ11 KCNJ6 KCNK1 KCNK6 KCNK9 KCNQ3 KCNQ4 KCNQ5 KEAP1 KRT8 LARS2 LCMT1 LCMT2 LIG1 LIG3 LIMK1 LMAN1 MCCC2 MMAA MMP1 MMP10 MMP11 MMP12 MMP13 MMP14 MMP3 MMP9 MR1 MTHFD2 MTHFR NADSYN1 NAGK NARS1 NAT1 NAT2 NDUFC2 NDUFS2 NDUFS3 NEK11 NEU1 NFKB2 NFS1 NME1 NOXO1 OAZ3 P2RY2 P4HA1 P4HA2 PAICS PANX1 PARP1 PARS2 PCCB PCYT1A PDCD1 PDE10A PDE6B PGF PGK1 PIK3R2 PIK3R3 PLAU PLAUR POLA2 POLB POLE POLE2 PPAT PPIA PPIH PPP2CA PRG2 PRKCD PRKDC PRLR PROC PROZ PRSS1 PSMB2 PSMB5 PSMD1 PSMD2 PTGIR PTK6 PYCR1 PYCR2 PYCR3 QPRT RAC1 RAMP1 RARA RARG RBP2 RDH11 RDH13 RET RHOB RRM1 RRM2 S100P SCNN1A SDHC SDS SEC14L2 SERPINE1 SHMT2 SLC12A1 SLC12A7 SLC13A2 SLC16A3 SLC16A6 SLC19A1 SLC19A2 SLC1A4 SLC22A5 SLC22A8 SLC23A1 SLC25A15 SLC25A2 SLC25A29 SLC25A5 SLC29A2 SLC2A1 SLC44A1 SLC44A2 SLC44A4 SLC46A1 SLC4A8 SLC5A8 SLC6A1 SLC6A4 SLC6A8 SLC6A9 SLC7A1 SLC7A5 SLC7A8 SLC9A1 SMPD3 SMPD4 SMS SOAT1 SOD1 SPTLC2 SQLE SRD5A2 SRPK2 SSTR2 SSTR5 ST14 TAP1 TARS1 TARS2 TBXAS1 TDO2 TERT TFR2 TFRC TGFB1 TGM2 TGM3 TK1 TNFAIP6 TNFSF13B TNK2 TOP1 TOP1MT TOP2A TOP2B TPH1 TPMT TPR TUBA4A TUBB TUBB3 TUBG1 TYMS UMPS VARS1 VCAN VDAC1 VDAC3 VDR VEGFA VKORC1 VTN YARS1

Column: PSP4-6-168-s001.xlsx-TumorDrug_Target_BL-Unnamed_1
Caption: Supporting Information  Click here for additional data file
Genes (29): ABCB8 ABCC6 ABL1 ADA AKT1 ALDH1A2 CDA CYP2C9 CYP3A4 CYP51A1 FPGS GSTT1 IMPDH1 MAPK11 MAPK3 NDUFS7 NOS3 PGD PGF POLE RXRB SLC22A6 SLC29A1 SLCO1B3 SULT2A1 TUBB TUBG1 TXNRD1 VEGFB

Column: PSP4-6-168-s001.xlsx-FDA_Drug_Target_BL-Unnamed_1
Caption: Supporting Information  Click here for additional data file
Genes (151): AARS1 ABCB8 ABCC6 ABCG5 ABL1 ACY1 ADA ADH6 ADRA1B AGXT AKT1 ALAS2 ALDH1A2 AMN APOE ARAF ARG1 ASS1 ATP5F1D B4GALT2 BAAT BCAT2 BGLAP CA1 CA5A CACNA1I CBS CDA CHRNA9 CHRNG CKB CKM CLCNKA COX6A2 CPS1 CYB5R3 CYP2C9 CYP3A4 CYP3A43 CYP51A1 DAO DRD3 DRD4 FADS1 FADS2 FARSB FASN FFAR1 FGA FPGS FTCD GABRB3 GABRG2 GABRQ GCDH GET3 GLP2R GLRA2 GLUL GPX4 GRIN2C GRIN2D GSTT1 HAGH HAL HRH4 HTR1E HTR2C HTR3C IL3 IL5 IMPDH1 IMPG2 INSR IVD KCNJ12 KRT12 LIPF LRP1 MAPK11 MAPK3 MC2R MGST1 MMP15 MMP26 MMP8 MSRA MTHFD1 MTTP MYC NAGPA NCAN NDUFS7 NEU2 NOS3 NPPB NPR2 NTSR2 OGDH OPRM1 PADI3 PCSK2 PCYT2 PDE4A PDE6C PDXK PGD PGF PHYH POLE PTPRS RBP3 RDH13 RHOB RORB RXRB S100A1 SCARB1 SCN5A SDHA SERPINA7 SERPINB2 SLC12A4 SLC12A5 SLC16A10 SLC1A5 SLC22A6 SLC25A10 SLC29A1 SLC2A2 SLC36A2 SLC6A8 SLC6A9 SLCO1B3 SLCO4A1 SRM SULT2A1 TERT TF TGFB1 THRA TNNC1 TRPA1 TSPO TUBB TUBG1 TXNRD1 VAMP2 VARS1 VEGFB VKORC1L1

Column: PSP4-6-168-s001.xlsx-Cancer_Drugs_Targets-Unnamed_1
Caption: Supporting Information  Click here for additional data file
Genes (316): ABCA3 ABCB1 ABCB11 ABCB8 ABCC1 ABCC10 ABCC11 ABCC2 ABCC3 ABCC4 ABCC5 ABCC6 ABCG2 ABL1 ABL2 ADA AHR AKR1A1 AKR1C3 AKT1 ALB ALDH1A1 ALDH1A2 ALK AOX1 AR ATIC ATP7A ATP7B BCHE BCL2 BCR BLMH BRAF C1QA C1QB C1QC C1R C1S CAMK2G CBR1 CBR3 CCND1 CD33 CD52 CDA CDH5 CDK2 CDK4 CDK6 CES1 CES2 CHD1 CMPK1 CRABP1 CRABP2 CRBN CSF1R CTLA4 CYP11A1 CYP11B1 CYP17A1 CYP19A1 CYP1A1 CYP1A2 CYP1B1 CYP21A2 CYP26A1 CYP2A6 CYP2B6 CYP2C18 CYP2C19 CYP2C8 CYP2C9 CYP2D6 CYP2E1 CYP3A4 CYP3A5 CYP3A7 CYP4A11 CYP51A1 DCK DCTD DDR1 DDR2 DGUOK DHFR DNMT1 DPYD EBP EGFR EPHA2 ERBB2 ERBB4 ESR1 ESR2 FCGR1A FCGR2A FCGR2B FCGR2C FCGR3A FCGR3B FDX1 FGF1 FGFR1 FGFR2 FGFR3 FGFR4 FLT1 FLT3 FLT4 FMO1 FMO3 FOLR1 FPGS FRK FYN GART GGH GNRHR GPRC5A GSR GSTA1 GSTA2 GSTM1 GSTP1 GSTT1 HCK HDAC1 HDAC2 HDAC3 HDAC6 HDAC8 HPRT1 HSPG2 IFNAR1 IFNAR2 IFNGR1 IFNGR2 IKBKB IL2RA IL2RB IL2RG IL6 IMPDH1 IMPDH2 ITK JAK1 JAK2 JUN KDR KIT LCK LHCGR LIG1 LIG3 LIMK1 LTA LYN MAP2 MAP2K1 MAP2K2 MAP3K2 MAP4 MAPK1 MAPK11 MAPK3 MAPT MET MGST2 MPL MPO MS4A1 MT1A MT2A MTHFR MTOR NDUFS2 NDUFS3 NDUFS7 NEK11 NFKB1 NOS1 NOS2 NOS3 NQO1 NR0B1 NR1I2 NR3C1 NRP1 NT5E NTRK1 ORM1 ORM2 PDCD1 PDGFRA PDGFRB PGD PGF PLA2G4A PNP POLA1 POLA2 POLB POLE POLE2 POLE3 POLE4 POR PPAT PRKCA PRKCB PRKCD PRKCE PRKCG PRKCI PRKCQ PRKCZ PRLR PSMB1 PSMB10 PSMB2 PSMB5 PSMB8 PSMB9 PSMD1 PSMD2 PTGS1 PTGS2 PTK6 RAF1 RALBP1 RARG RARRES1 RET RPL3 RRM1 RRM2 RRM2B RXRA RXRB RXRG SERPINA6 SH2B3 SHBG SIK1 SLC10A1 SLC16A1 SLC19A1 SLC22A1 SLC22A11 SLC22A16 SLC22A2 SLC22A3 SLC22A5 SLC22A6 SLC22A7 SLC22A8 SLC28A1 SLC28A2 SLC28A3 SLC29A1 SLC29A2 SLC31A1 SLC31A2 SLC46A1 SLC7A5 SLCO1A2 SLCO1B1 SLCO1B3 SLCO1C1 SLCO3A1 SLCO4C1 SMO SOD1 SRC SSTR1 SSTR2 SSTR5 STAT5B STMN4 SULT1A1 SULT2A1 TAP1 TEK TLR7 TLR8 TNF TNFRSF1B TNFRSF8 TNFSF11 TOP1 TOP1MT TOP2A TOP2B TPMT TUBA1A TUBA4A TUBB TUBB1 TUBB3 TUBD1 TUBE1 TUBG1 TXNRD1 TYMP TYMS UGT1A1 UGT1A3 UGT1A4 UGT1A9 UGT2B7 VEGFA VEGFB XDH YES1

Column: PSP4-6-168-s001.xlsx-FDA_Approve_Drugs_Targets-Unnamed_1
Caption: Supporting Information  Click here for additional data file
Genes (1567): A2M AARS1 AARS2 ABAT ABCA1 ABCA3 ABCA5 ABCB1 ABCB11 ABCB4 ABCB8 ABCC1 ABCC10 ABCC11 ABCC2 ABCC3 ABCC4 ABCC5 ABCC6 ABCC8 ABCC9 ABCG1 ABCG2 ABCG5 ABCG8 ABL1 ABL2 ACACA ACACB ACAD8 ACADM ACADS ACADSB ACAT1 ACE ACE2 ACHE ACOX1 ACP1 ACSL1 ACSL3 ACSL4 ACSS1 ACSS2 ACVR1 ACVR1B ACVRL1 ACY1 ACY3 ADA ADAMTS4 ADCY1 ADH1A ADH1B ADH1C ADH6 ADK ADORA1 ADORA2A ADORA2B ADRA1A ADRA1B ADRA1D ADRA2A ADRA2B ADRA2C ADRB1 ADRB2 ADRB3 ADSS1 ADSS2 AFG3L2 AGTR1 AGTR2 AGXT AGXT2 AHR AIFM1 AK2 AK4 AKR1A1 AKR1B1 AKR1C1 AKR1C2 AKR1C3 AKR1D1 AKT1 ALAD ALAS1 ALAS2 ALB ALDH1A1 ALDH1A2 ALDH1A3 ALDH1L1 ALDH2 ALDH5A1 ALK ALKBH2 ALKBH3 ALOX5 ALPG ALPL AMBP AMD1 AMHR2 AMN AMPD1 AMT AMY2A ANO1 ANPEP ANXA1 ANXA2 AOC1 AOC3 AOX1 APAF1 APEX1 APOE APRT AQP1 AR ARAF ARG1 ARG2 ARSA ASGR2 ASIC1 ASIC2 ASL ASMT ASNS ASPA ASPH ASRGL1 ASS1 ATF1 ATF2 ATF3 ATF4 ATF5 ATF6 ATF7 ATIC ATM ATP1A1 ATP2C1 ATP4A ATP5F1D ATP6V1A ATP6V1B2 ATP7A ATP7B ATP8A1 AVPR1A AVPR1B AVPR2 AZIN2 B4GALT1 B4GALT2 B4GALT3 B4GALT4 BAAT BBOX1 BCAT1 BCAT2 BCHE BCL2 BCR BDKRB2 BGLAP BHMT BHMT2 BLMH BLVRB BRAF BTK C1QA C1QB C1QBP C1QC C1R C1S C3 C4A C4B C5 CA1 CA10 CA11 CA12 CA13 CA14 CA2 CA3 CA4 CA5A CA5B CA6 CA7 CA8 CA9 CACNA1A CACNA1B CACNA1C CACNA1D CACNA1F CACNA1G CACNA1H CACNA1I CACNA1S CACNA2D1 CACNA2D2 CACNA2D3 CACNB1 CACNB2 CACNB3 CACNB4 CACNG1 CAD CALCR CALM1 CALR CALY CAMK2G CAMLG CANX CARS1 CARS2 CARTPT CASP1 CASP3 CASR CAT CBR1 CBR3 CBS CCKAR CCKBR CCL2 CCND1 CCR5 CD163 CD19 CD1A CD2 CD247 CD33 CD3D CD3E CD3G CD4 CD44 CD52 CD55 CD80 CD86 CDA CDH5 CDK15 CDK2 CDK4 CDK6 CDO1 CEACAM1 CEPT1 CES1 CES2 CFTR CHAT CHD1 CHDH CHKA CHKB CHRM1 CHRM2 CHRM3 CHRM4 CHRM5 CHRNA1 CHRNA10 CHRNA2 CHRNA3 CHRNA4 CHRNA5 CHRNA6 CHRNA7 CHRNA9 CHRNB1 CHRNB2 CHRNB3 CHRNB4 CHRND CHRNE CHRNG CHUK CKB CKM CKMT1A CKMT2 CLCN2 CLCNKA CLEC3B CMPK1 CNR1 CNR2 COL1A1 COL1A2 COL2A1 COL3A1 COMT COX4I1 COX5A COX5B COX6A2 COX6B1 COX6C COX7A1 COX7B COX7C COX8A CP CPE CPS1 CPT1A CPT2 CRABP1 CRABP2 CRAT CRBN CREB1 CRH CROT CRP CRYZ CSAD CSF1R CSF2RA CSF2RB CSF3R CTH CTLA4 CTNS CTPS1 CTRB1 CTSD CUBN CXCL12 CXCR1 CXCR4 CYB5R1 CYB5R3 CYBA CYBB CYCS CYP11A1 CYP11B1 CYP11B2 CYP17A1 CYP19A1 CYP1A1 CYP1A2 CYP1B1 CYP21A2 CYP24A1 CYP26A1 CYP27A1 CYP27B1 CYP2A13 CYP2A6 CYP2B6 CYP2C18 CYP2C19 CYP2C8 CYP2C9 CYP2D6 CYP2E1 CYP2J2 CYP2R1 CYP3A4 CYP3A43 CYP3A5 CYP3A7 CYP4A11 CYP4B1 CYP51A1 CYSLTR1 CYSLTR2 DAO DARS1 DARS2 DBH DCK DCTD DDAH1 DDAH2 DDC DDR1 DDR2 DGKA DGKD DGKG DGUOK DHFR DHODH DHRS3 DHRS4 DLD DLG4 DNMT1 DPEP1 DPP4 DPYD DRD1 DRD2 DRD3 DRD4 DRD5 EBP EDNRA EDNRB EGF EGFR EGLN1 EGLN2 EGLN3 ELANE ELOVL4 ENPP1 EPHA2 EPOR EPRS1 EPX ERBB2 ERBB4 ERO1B ESD ESR1 ESR2 ESRRG F10 F11 F12 F13A1 F2 F2R F3 F5 F7 F8 F9 FAAH FABP1 FABP2 FABP6 FABP7 FADS1 FADS2 FARS2 FARSA FARSB FASN FBP1 FCER1A FCER1G FCGR1A FCGR2A FCGR2B FCGR2C FCGR3A FCGR3B FDPS FDX1 FDXR FECH FFAR1 FGA FGB FGF1 FGF2 FGF4 FGFR1 FGFR2 FGFR3 FGFR4 FGG FKBP1A FLT1 FLT3 FLT4 FMO1 FMO3 FN1 FOLH1 FOLR1 FOLR2 FOLR3 FOS FPGS FPR1 FRK FSHR FTCD FTH1 FTL FXYD2 FYN GAA GABBR1 GABBR2 GABRA1 GABRA2 GABRA3 GABRA4 GABRA5 GABRA6 GABRB1 GABRB2 GABRB3 GABRD GABRE GABRG1 GABRG2 GABRG3 GABRP GABRQ GABRR1 GABRR2 GABRR3 GAD2 GAMT GANAB GANC GART GATB GATM GBA1 GC GCAT GCDH GCGR GCLC GCLM GCSH GET3 GFER GFPT2 GGCX GGH GGPS1 GGT1 GHR GHRHR GJA1 GLDC GLO1 GLP1R GLP2R GLRA1 GLRA2 GLRA3 GLRB GLRX GLRX2 GLS GLS2 GLUD1 GLUL GLYAT GLYATL1 GLYATL2 GMPS GNG2 GNMT GNRHR GOT1 GOT2 GP9 GPR18 GPRC5A GPT GPT2 GPX1 GPX2 GPX3 GPX4 GPX5 GPX6 GPX7 GPX8 GRB2 GRIA1 GRIA2 GRIA3 GRIK1 GRIK2 GRIN1 GRIN2A GRIN2B GRIN2C GRIN2D GRIN3A GRIN3B GRK2 GRK3 GRM5 GSK3B GSR GSS GSTA1 GSTA2 GSTA3 GSTA4 GSTA5 GSTK1 GSTM1 GSTM2 GSTM3 GSTM4 GSTM5 GSTO1 GSTO2 GSTP1 GSTT1 GSTZ1 GUCY1A2 GUCY2C HABP2 HABP4 HAGH HAL HAPLN1 HAPLN3 HAPLN4 HARS1 HBA1 HBB HCAR2 HCAR3 HCK HCRTR1 HCRTR2 HDAC1 HDAC2 HDAC3 HDAC6 HDAC8 HDAC9 HDC HIF1A HINT1 HLA-DQA2 HLA-DQB1 HLA-DRB1 HLCS HMGCR HMMR HMOX1 HNMT HPD HPGDS HPN HPRT1 HPSE HRH1 HRH2 HRH3 HRH4 HSD11B1 HSD17B1 HSD17B6 HSD3B1 HSD3B2 HSP90AA1 HSP90B1 HSPA5 HSPG2 HTR1A HTR1B HTR1D HTR1E HTR1F HTR2A HTR2B HTR2C HTR3A HTR3B HTR3C HTR3D HTR3E HTR4 HTR5A HTR6 HTR7 IARS1 IARS2 ICAM1 IDE IDO1 IFNAR1 IFNAR2 IFNG IFNGR1 IFNGR2 IGF1R IGF2R IGFBP3 IGFBP7 IKBKB IL11RA IL17A IL1A IL1B IL1R1 IL1RN IL2 IL2RA IL2RB IL2RG IL3 IL3RA IL4I1 IL5 IL6 IL6R IMPA1 IMPA2 IMPDH1 IMPDH2 IMPG2 INSR ITGA2B ITGA4 ITGAL ITGAV ITGB1 ITGB2 ITGB3 ITGB7 ITK ITPR1 ITPR2 ITPR3 IVD JAK1 JAK2 JAK3 JDP2 JUN KARS1 KCNA1 KCNA10 KCNA2 KCNA3 KCNA4 KCNA5 KCNA6 KCNA7 KCNB1 KCNB2 KCNC1 KCNC2 KCNC3 KCND1 KCND2 KCND3 KCNE1 KCNH2 KCNH6 KCNH7 KCNJ1 KCNJ10 KCNJ11 KCNJ12 KCNJ14 KCNJ15 KCNJ3 KCNJ5 KCNJ6 KCNJ8 KCNK1 KCNK2 KCNK3 KCNK6 KCNK9 KCNMA1 KCNMB1 KCNMB2 KCNMB3 KCNMB4 KCNN1 KCNN2 KCNN3 KCNN4 KCNQ1 KCNQ2 KCNQ3 KCNQ4 KCNQ5 KDM5D KDR KEAP1 KIT KLK1 KRT12 KRT7 KRT8 KYAT1 KYNU L3HYPDH LARS1 LARS2 LAYN LCK LCMT1 LCMT2 LCT LDLR LHCGR LIAS LIG1 LIG3 LIMK1 LIPF LIPT1 LMAN1 LPA LPL LRAT LRP1 LRP2 LTA LTA4H LTC4S LYN LYZ M6PR MAEA MAOA MAOB MAP1A MAP2 MAP2K1 MAP2K2 MAP3K2 MAP4 MAPK1 MAPK11 MAPK3 MAPT MARS2 MAT1A MAT2A MAT2B MC2R MCCC1 MCCC2 MCFD2 MET METAP2 MGAM MGMT MGST1 MGST2 MGST3 MMAA MMAB MMACHC MME MMP1 MMP10 MMP11 MMP12 MMP13 MMP14 MMP15 MMP16 MMP17 MMP19 MMP2 MMP20 MMP21 MMP23B MMP24 MMP25 MMP26 MMP27 MMP28 MMP3 MMP7 MMP8 MMP9 MMUT MPL MPO MR1 MS4A1 MS4A2 MSRA MSRB1 MSRB2 MT-CO1 MT-CO2 MT-CO3 MT-CYB MT-ND1 MT1A MT2A MTAP MTFMT MTHFD1 MTHFD2 MTHFR MTNR1A MTNR1B MTOR MTR MTRR MTTP MUC2 MYC NADSYN1 NAE1 NAGK NAGLU NAGPA NARS1 NARS2 NAT1 NAT2 NCAN NCF1 NCF2 NCF4 NDUFC2 NDUFS2 NDUFS3 NDUFS7 NEK11 NEU1 NEU2 NFATC1 NFKB1 NFKB2 NFKBIA NFS1 NGF NID1 NISCH NME1 NME2 NNMT NOS1 NOS2 NOS3 NOXO1 NPC1L1 NPPB NPR1 NPR2 NPR3 NPSR1 NPY2R NQO1 NQO2 NR0B1 NR1H4 NR1I2 NR3C1 NR3C2 NRP1 NT5C NT5C2 NT5E NTRK1 NTRK2 NTSR2 OAT OAZ1 OAZ2 OAZ3 OCA2 ODC1 OGDH OGFOD1 OGFOD2 OPRD1 OPRK1 OPRM1 ORM1 ORM2 OTC OXCT1 OXCT2 OXT OXTR P2RY12 P2RY2 P3H1 P3H2 P3H3 P4HA1 P4HA2 P4HTM PADI1 PADI2 PADI3 PADI4 PADI6 PAH PAICS PAM PANX1 PARP1 PARP2 PARP3 PARS2 PBRM1 PC PCCA PCCB PCSK1 PCSK2 PCYT1A PCYT1B PCYT2 PDCD1 PDE10A PDE11A PDE1A PDE1B PDE1C PDE2A PDE3A PDE3B PDE4A PDE4B PDE4C PDE4D PDE5A PDE6A PDE6B PDE6C PDE6G PDE6H PDE7A PDE7B PDE8A PDE8B PDE9A PDGFRA PDGFRB PDHB PDPK1 PDXK PECR PF4 PFAS PGD PGF PGK1 PGR PGRMC1 PHOSPHO1 PHYH PHYKPL PIK3CA PIK3CB PIK3CD PIK3R1 PIK3R2 PIK3R3 PIM1 PIPOX PISD PKLR PKM PLA2G1B PLA2G2A PLA2G2E PLA2G4A PLA2G6 PLAT PLAU PLAUR PLCL1 PLD1 PLD2 PLG PLIN3 PLOD1 PLOD2 PLOD3 PLPBP PNLIP PNP POLA1 POLA2 POLB POLE POLE2 POLE3 POLE4 POMC PON1 PON3 POR POU2F2 POU5F1 PPARA PPARD PPARG PPAT PPIA PPIB PPIC PPIF PPIG PPIH PPP2CA PPP2CB PPP3R2 PRDX5 PREP PRG2 PRKAA1 PRKAA2 PRKAB1 PRKAB2 PRKAG1 PRKAG2 PRKAG3 PRKCA PRKCB PRKCD PRKCE PRKCG PRKCI PRKCQ PRKCZ PRKDC PRLR PRNP PROC PROCR PRODH PROS1 PROZ PRSS1 PSMB1 PSMB10 PSMB2 PSMB5 PSMB8 PSMB9 PSMD1 PSMD2 PTDSS1 PTDSS2 PTGDR PTGDR2 PTGER1 PTGER2 PTGER3 PTGER4 PTGFR PTGIR PTGIS PTGR2 PTGS1 PTGS2 PTH1R PTH2R PTK2B PTK6 PTPN1 PTPN4 PTPRE PTPRS PYCR1 PYCR2 PYCR3 PYGL QPRT RAC1 RAC2 RAF1 RALBP1 RAMP1 RAMP2 RAMP3 RARA RARB RARG RARRES1 RB1 RBP1 RBP2 RBP3 RBP4 RBP5 RBP7 RDH11 RDH12 RDH13 RDH14 RDH5 RDH8 REN RENBP RET RETSAT RFK RHO RHOB RLBP1 RNASE1 RNASE3 RORB RPL3 RPS6KA3 RRM1 RRM2 RRM2B RXRA RXRB RXRG RYR1 S100A1 S100A12 S100A13 S100A2 S100A4 S100B S100P S1PR5 SAA1 SAT1 SAT2 SCARB1 SCN10A SCN11A SCN1A SCN1B SCN2A SCN2B SCN3A SCN3B SCN4A SCN4B SCN5A SCN7A SCN8A SCN9A SCNN1A SCNN1B SCNN1D SCNN1G SCTR SDC2 SDHA SDHB SDHC SDHD SDS SEC14L2 SEC14L3 SEC14L4 SELE SELP SERPINA5 SERPINA6 SERPINA7 SERPINB2 SERPINB6 SERPINC1 SERPIND1 SERPINE1 SERPINF2 SH2B3 SHBG SHMT1 SHMT2 SI SIGMAR1 SIK1 SIRT5 SLC10A1 SLC10A2 SLC12A1 SLC12A2 SLC12A3 SLC12A4 SLC12A5 SLC12A6 SLC12A7 SLC13A1 SLC13A2 SLC13A3 SLC15A1 SLC15A2 SLC16A1 SLC16A10 SLC16A2 SLC16A3 SLC16A4 SLC16A5 SLC16A6 SLC16A7 SLC16A8 SLC18A1 SLC18A2 SLC19A1 SLC19A2 SLC19A3 SLC1A1 SLC1A4 SLC1A5 SLC22A1 SLC22A10 SLC22A11 SLC22A12 SLC22A16 SLC22A2 SLC22A3 SLC22A4 SLC22A5 SLC22A6 SLC22A7 SLC22A8 SLC23A1 SLC25A10 SLC25A12 SLC25A13 SLC25A15 SLC25A2 SLC25A20 SLC25A29 SLC25A32 SLC25A4 SLC25A5 SLC25A6 SLC28A1 SLC28A2 SLC28A3 SLC29A1 SLC29A2 SLC29A4 SLC2A1 SLC2A2 SLC2A9 SLC31A1 SLC31A2 SLC32A1 SLC36A1 SLC36A2 SLC38A3 SLC3A1 SLC44A1 SLC44A2 SLC44A3 SLC44A4 SLC46A1 SLC47A1 SLC47A2 SLC4A10 SLC4A4 SLC4A5 SLC4A7 SLC4A8 SLC51A SLC51B SLC52A2 SLC5A1 SLC5A2 SLC5A6 SLC5A7 SLC5A8 SLC6A1 SLC6A11 SLC6A14 SLC6A2 SLC6A3 SLC6A4 SLC6A5 SLC6A7 SLC6A8 SLC6A9 SLC7A1 SLC7A11 SLC7A2 SLC7A3 SLC7A4 SLC7A5 SLC7A8 SLC7A9 SLC8A1 SLC9A1 SLCO1A2 SLCO1B1 SLCO1B3 SLCO1C1 SLCO2A1 SLCO2B1 SLCO3A1 SLCO4A1 SLCO4C1 SMO SMOX SMPD1 SMPD3 SMPD4 SMS SNAP25 SOAT1 SOAT2 SOD1 SPTLC1 SPTLC2 SQLE SRC SRD5A1 SRD5A2 SRD5A3 SRM SRPK2 SRR SST SSTR1 SSTR2 SSTR3 SSTR5 ST14 STAB2 STAT5B STMN4 STS SUCLA2 SUCLG1 SUCLG2 SUCNR1 SULT1A1 SULT1E1 SULT2A1 SV2A SYT2 SYTL4 TAAR1 TACR1 TAP1 TARS1 TARS2 TAS1R2 TAT TBXA2R TBXAS1 TCN1 TCN2 TDO2 TEK TERT TF TFPI TFR2 TFRC TGFB1 TGM1 TGM2 TGM3 TGM4 TGM5 TGM6 TGM7 TH THBD THNSL1 THRA THRB TK1 TKT TLR2 TLR4 TLR7 TLR8 TLR9 TMLHE TNF TNFAIP6 TNFRSF1B TNFRSF8 TNFSF11 TNFSF13B TNK2 TNNC1 TNNC2 TOP1 TOP1MT TOP2A TOP2B TP53 TPH1 TPH2 TPK1 TPMT TPO TPR TRDMT1 TRPA1 TRPM8 TRPV1 TRPV3 TSHR TSPO TTPA TTR TUBA1A TUBA4A TUBB TUBB1 TUBB3 TUBB4B TUBD1 TUBE1 TUBG1 TXNDC12 TXNRD1 TYMP TYMS TYR UGCG UGT1A1 UGT1A10 UGT1A3 UGT1A4 UGT1A6 UGT1A7 UGT1A8 UGT1A9 UGT2B15 UGT2B17 UGT2B4 UGT2B7 UMPS UPP1 UPP2 VAMP1 VAMP2 VARS1 VCAM1 VCAN VDAC1 VDAC2 VDAC3 VDR VEGFA VEGFB VKORC1 VKORC1L1 VTN VWF WARS1 WARS2 XDH YARS1 YARS2 YES1
